Paper: PMC6309163
Source: Rummagene, which extracts columns of genes from supplementary tables. Genes are given as human symbols even where the study used another organism, and not in the table's order.

Column: fncel-12-00470.nxml--Gene_symbol
Caption: three years of age, a period when intense synaptogenesis is happening (Huttenlocher and Dabholkar, **1**)  Critical ASD candidate genes and major molecular functions in synapseNRXN1NRXN2NRXN3NLGN1NLGN2NLGN3NLGN4NLGN4YCNTNAP2CDH8CDH11CNTN4CNTN6PCDH10DLG4GPHNSHANK1SHANK2SHANK3HOMER1FMR1CYFIP1TSC1TSC2EIF4EEIF4EBP2PTENSYNGAP1UBE3AMECP2MEF2C
Genes (31): SHANK1 FMR1 CNTN4 CNTNAP2 DLG4 NLGN4Y PCDH10 MEF2C HOMER1 EIF4EBP2 CYFIP1 TSC1 SHANK3 UBE3A EIF4E TSC2 CNTN6 NRXN2 NLGN4X PTEN NLGN2 NRXN3 NLGN3 NRXN1 MECP2 SHANK2 NLGN1 GPHN CDH11 SYNGAP1 CDH8
